Paper: PMC9188297
Source: Rummagene, which extracts columns of genes from supplementary tables. Genes are given as human symbols even where the study used another organism, and not in the table's order.

Column: rbac031.nxml--Gene
Caption: The gel was then visualized under a transilluminator (Vilber Lourmat). Primers are listed in **Table 2**  Oligonucleotide sequence used in RT-PCRDCXNFMNF-Lβ-Tubulin IIINURR1EN1GAPDHCD105NucleosteminCD166CD44β−actinCD13
Genes (9): ALCAM NEFM NR4A2 GAPDH DCX NEFL ANPEP EN1 CD44
